Source: Rummagene, which extracts columns of genes from supplementary tables. Genes are given as human symbols even where the study used another organism, and not in the table's order.

Genes (7): PROM1 RPL41 PRDX1 PROM2 TFRC ACSL4 GPX4
Column: pharmaceuticals-16-01710.nxml--Gene_ID
Caption: primers were designed and the sequences, along with the annealing temperature, are shown in **Table 3**  Temperatures used in the qPCR reaction and primer sequencesTFRCACSL4GPX4PROM1PROM2FSP1TRXPRDX1RPL41

Paper: PMC10747702
